Paper: PMC5418580
Gene lists read by software from the paper's tables and supplementary files (Rummagene). Names were converted to human gene symbols, whatever the organism studied; row order is not kept.

Column: ncomms15096.nxml--Gene
Genes (14): C1R, C3, CD109, CD59, CFI, COLEC12, CPAMD8, CR1, CR1L, FCN2, FGA, ITGAM, ITGB2, MASP1
